Source: Rummagene, which extracts columns of genes from supplementary tables. Genes are given as human symbols even where the study used another organism, and not in the table's order.

Genes (7): IL6, GATA3, IL17A, IL4, GAPDH, IL10, TBX21
Column: MI2019-3152040.nxml--Gene
Caption: normalized against the expression levels of GAPDH. The RT-qPCR primer sequences are shown in **Table 1**  RT-qPCR primers usedT-betIFN-γGATA3IL-4RORγTIL-17IL-6TNF-αFoxp3IL-10GAPDH

Paper: PMC6481022
